Source: Rummagene, which extracts columns of genes from supplementary tables. Genes are given as human symbols even where the study used another organism, and not in the table's order.

Genes (5): ANKFY1 GAPDH HAP1 HOOK1 HOOK3
Column: pnas.2524765123.sapp.pdf-2-Target

Paper: PMC12956850
